Paper: PMC7340496
Gene lists read by software from the paper's tables and supplementary files (Rummagene). Names were converted to human gene symbols, whatever the organism studied; row order is not kept.

Column: nihms-1541473.nxml--Gene_Name; nihms-1541473.pdf-1-Gene_Name
Caption: LPIN1RAC2MGAT5WNT11WNT5BSTARD7YAP1TGFB1TGFB3ACVR1FOXO1Twist1NCOA3ERBB3DDR2BMP4MMP1CD44
Genes (17): ERBB3, WNT11, MMP1, CD44, NCOA3, TGFB1, BMP4, TGFB3, ACVR1, WNT5B, STARD7, LPIN1, DDR2, MGAT5, YAP1, RAC2, FOXO1
